Source: Rummagene, which extracts columns of genes from supplementary tables. Genes are given as human symbols even where the study used another organism, and not in the table's order.

Genes (1221): AAAS, AARS1, AASDHPPT, ABCA1, ABCD1, ABCD3, ABRACL, ACAD9, ACADM, ACAT1, ACOT9, ACOX1, ACSL4, ACTB, ACTG1, ACTL6A, ACTR1A, ACTR2, ACTR3, ADGRE5, ADNP, AGPS, AHCTF1, AHNAK, AHSA1, AIP, AK2, AK4, AKAP12, AKR1C1, AKR1C2, AKR1D1, AKR7A2, ALDH18A1, ALDH2, ALDH3A2, ALDH7A1, ALDH9A1, ALDOC, ANAPC7, ANP32B, ANP32E, ANXA1, ANXA4, AP1M1, AP2A1, AP2B1, AP3D1, APMAP, APOOL, AQR, ARCN1, ARF4, ARHGAP1, ARHGDIA, ARL8B, ARMC6, ARPC1A, ARPC2, ARPC5L, ASPH, ATP1A1, ATP2A2, ATP2B1, ATP2B4, ATP5F1B, ATP5F1C, ATP5F1D, ATP5ME, ATP5MG, ATP5MK, ATP5PB, ATP5PD, ATP5PO, ATP6V1A, ATP6V1B2, ATP6V1E1, ATP6V1G1, ATR, ATXN10, B4GALT1, BAG2, BAG3, BANF1, BASP1, BAZ1A, BCAS2, BCCIP, BCKDHA, BCKDHB, BCLAF1, BKGD, BLMH, BLVRA, BLVRB, BMS1, BOD1L1, BOLA2B, BPTF, BRIX1, BROX, BSG, BST2, BTF3, BTF3L4, BUB3, BUD31, BYSL, BZW1, BZW2, C11orf58, C12orf57, C8orf33, CACYBP, CAD, CALR, CAPG, CAPNS1, CAPRIN1, CAPZA1, CAPZA2, CARD6, CAVIN1, CAVIN3, CBR1, CBR3, CBS, CBX3, CBX5, CCAR1, CCAR2, CCDC124, CCDC47, CCDC51, CCT4, CD9, CD99, CDA, CDC27, CDC37, CDH2, CDV3, CENPV, CEP164, CERS2, CHCHD2, CHD4, CHERP, CHMP5, CIAO2B, CIAPIN1, CISD1, CISD2, CKAP4, CKAP5, CKS1B, CLCC1, CLIC4, CLINT1, CLK3, CLNS1A, CLTB, CLTC, CLUH, CMAS, CMPK1, CNDP2, CNOT12, CNOT9, CNP, CNPY2, COL12A1, COL3A1, COL5A1, COLGALT1, COMMD9, COPB2, COPE, COPG1, COPS2, COPS4, COPS7B, COPS8, CORO1B, COTL1, COX20, COX5B, COX7A2L, CPSF7, CPT2, CRIP1, CRK, CRKL, CRYZ, CS, CSNK1A1, CSNK2A2, CSRP1, CSRP2, CSTF2, CTBP2, CTNNA1, CTNNB1, CTPS1, CTSA, CTSC, CTSD, CTSZ, CUL4A, CYB5B, CYB5R1, CYC1, CYCS, CYRIB, CZIB, DAB2, DAP, DAP3, DARS2, DAZAP1, DBN1, DBNL, DCAF8, DCTN1, DCTN2, DDAH1, DDX1, DDX18, DDX20, DDX27, DDX42, DDX46, DDX54, DDX56, DECR1, DEK, DHCR7, DHFR, DHODH, DHX30, DIDO1, DIS3, DLAT, DNAJA1, DNAJA2, DNAJB1, DNAJC11, DNAJC3, DNAJC9, DNMT1, DNPH1, DNTTIP2, DPM3, DPY30, DPYSL3, DRG1, DSC1, DSG2, DTYMK, DYNC1H1, DYNC1I2, DYNC1LI2, DYNLL1, DYNLRB1, EBNA1BP2, EBP, ECH1, ECHS1, EDF1, EEF1A1, EEF1B2, EEF1E1, EGFR, EIF1, EIF1AX, EIF2A, EIF2B2, EIF2B3, EIF2B4, EIF3A, EIF3D, EIF3E, EIF3I, EIF3J, EIF4A3, EIF4B, EIF4E, EIF4G2, EIF4H, EIF5, EIF6, ELAC2, ELOB, ELOVL1, EMD, ENAH, ENO1, EPB41L1, EPRS1, ERAL1, ERGIC1, ERH, ERLIN2, ERP44, ESYT1, ETFA, ETFB, EXOSC6, EXOSC9, FABP5, FADS1, FANCI, FAR1, FARP1, FARSA, FARSB, FASTKD4, FAU, FBL, FDFT1, FECH, FEN1, FH, FHL2, FIS1, FKBP10, FKBP1A, FKBP2, FKBP3, FKBP4, FKBP8, FKBP9, FLNA, FLNC, FLOT2, FOXK1, FSCN1, FTH1, FTL, FTO, FTSJ3, FXR1, G3BP1, G3BP2, G6PD, GALK1, GALNT2, GANAB, GAPVD1, GAR1, GARS1, GART, GATAD2B, GBF1, GBP1, GCN1, GDI1, GEMIN4, GET3, GFM1, GLB1, GLIPR2, GLO1, GLS, GLUL, GMPPB, GNA11, GNAI1, GNAI2, GNAI3, GNAS, GNB2, GNG12, GNL1, GNL3, GNPDA1, GOLGA2, GOLGA3, GOLT1B, GORASP2, GOT2, GPD1L, GPI, GPS1, GPX8, GRB2, GRHPR, GRN, GRPEL1, GRWD1, GSS, GSTM3, GSTP1, GTF3C4, GTPBP4, H1-1, H1-2, H1-3, H1-4, H1-5, H2AC1, H2AZ2, H2BC11, H2BC5, H3-3B, HACD3, HADH, HADHA, HADHB, HARS1, HAT1, HBA2, HCCS, HCFC1, HDAC1, HDAC2, HDGF, HDLBP, HEATR1, HEBP1, HEXB, HIBADH, HIGD1A, HIGD2A, HINT2, HM13, HMGB2, HMGB3, HMGN1, HMGN2, HMOX1, HNRNPA0, HNRNPA3, HNRNPAB, HNRNPH1, HNRNPH3, HNRNPK, HNRNPM, HNRNPU, HNRNPUL1, HP1BP3, HPDL, HPRT1, HSD17B10, HSDL2, HSP90AA1, HSP90B1, HSPA5, HSPA8, HSPB1, HSPBP1, HSPE1, HSPH1, HTATIP2, HUWE1, IARS1, IARS2, IDE, IDH1, IGF2BP3, IGF2R, IGFBP7, IL18, ILF2, ILF3, IMMT, IMP3, INPPL1, IPO11, IPO7, IQGAP1, IQGAP2, IRF2BP2, ISG15, ITGAV, ITGB1, ITPR1, JPT1, JUP, KANK2, KARS1, KATNAL2, KCNH1, KCTD12, KDM1A, KGD4, KHSRP, KIF23, KIF5B, KPNA2, KPNA6, KPNB1, KRAS, KRT1, KRT10, KRT16, KRT17, KRT18, KRT2, KRT8, KRT9, KYNU, L1CAM, LAMP1, LAMTOR1, LANCL1, LAP3, LARP1, LARS1, LAS1L, LASP1, LBR, LETM1, LGALS1, LGALS3, LIG3, LMNA, LMNB1, LMO7, LPL, LRPAP1, LRRC59, LSM8, LTA4H, LUC7L2, LUC7L3, LUZP1, LYPLA1, MACF1, MAGT1, MAK16, MANF, MAP2K1, MAP4, MARCHF5, MARCKSL1, MARS1, MAT2A, MAT2B, MATR3, MBOAT7, MCM4, MCM6, MCM7, MCTS1, MCU, MDC1, MDH1, MDH2, MDN1, METAP2, MGST3, MIF, MISP, MMGT1, MOGS, MPDU1, MPHOSPH10, MRM3, MRPL1, MRPL10, MRPL13, MRPL14, MRPL15, MRPL19, MRPL2, MRPL20, MRPL21, MRPL22, MRPL23, MRPL27, MRPL3, MRPL37, MRPL38, MRPL39, MRPL4, MRPL40, MRPL43, MRPL44, MRPL46, MRPL49, MRPL58, MRPS27, MRPS30, MRPS34, MRPS9, MRRF, MRTO4, MSH2, MT1G, MTA2, MTDH, MTHFD1, MTHFD1L, MTPAP, MTREX, MTRR, MYBBP1A, MYDGF, MYG1, MYH10, MYL3, MYL6, MYO1B, MYO1C, MYOF, NAA50, NACA, NAMPT, NAP1L1, NAP1L4, NAPA, NAT10, NAXE, NCAPD2, NCAPG, NCBP1, NCLN, NDNF, NDUFA10, NDUFA5, NDUFA9, NDUFAB1, NDUFAF2, NDUFB5, NDUFB6, NDUFB9, NDUFS2, NDUFS8, NEDD8, NES, NEXN, NGDN, NHERF1, NHP2, NIBAN2, NIFK, NIPSNAP1, NIPSNAP2, NME1, NMT1, NNMT, NNT, NOC2L, NOC3L, NOC4L, NOL6, NOL9, NOLC1, NOP56, NOP58, NPEPPS, NPLOC4, NPM1, NPM3, NQO1, NQO2, NSA2, NSF, NT5DC1, NUBP2, NUCB1, NUCB2, NUDC, NUDCD2, NUDT5, NUFIP2, NUP107, NUP133, NUP210, NUP214, NUP35, NUP50, NUP85, NUP98, OGDH, OGT, OLA1, OTUB1, P4HB, PABPC4, PACSIN3, PAFAH1B3, PAIP1, PAK2, PALLD, PAPSS1, PARP1, PAWR, PBRM1, PCBP1, PCNA, PCNP, PDCD10, PDCD11, PDCD4, PDCD6, PDE3A, PDE4D, PDHA1, PDHB, PDIA3, PDIA4, PDIA6, PDLIM1, PDLIM5, PDS5A, PDS5B, PDXDC1, PELO, PELP1, PEPD, PES1, PEX14, PFAS, PFDN1, PFDN6, PFKP, PFN2, PGK1, PGLS, PGRMC1, PGRMC2, PHB1, PHF5A, PHF6, PHGDH, PHPT1, PIGS, PIN1, PIN4, PIR, PITPNA, PITPNB, PLAA, PLCB3, PLCG1, PLOD1, PLOD2, PLOD3, PMM2, PMPCA, PMVK, PODXL, POFUT1, POLA2, POLD2, POLDIP3, POLE3, POLR1D, POLR2B, POLR2H, PON2, POP1, PPA2, PPAN, PPAT, PPIA, PPIB, PPID, PPIF, PPIG, PPIL1, PPM1G, PPP1CA, PPP1CB, PPP1CC, PPP1R14B, PPP1R18, PPP5C, PPP6C, PPT1, PQBP1, PRDX2, PRDX4, PRDX5, PRKAR1A, PRKAR2A, PRKCI, PRKDC, PRMT3, PRMT5, PROX1, PRP4K, PRPF19, PRPF3, PRPF31, PRPF40A, PRPF6, PRPS2, PSIP1, PSMA1, PSMA2, PSMA4, PSMA7, PSMB1, PSMB2, PSMB6, PSMC1, PSMC2, PSMC3, PSMC4, PSMC5, PSMC6, PSMD1, PSMD10, PSMD11, PSMD2, PSMD4, PSMD6, PSMD8, PSMD9, PSME1, PSME2, PSME3, PTCD3, PTDSS1, PTGES2, PTGR1, PTMA, PTPMT1, PTPN11, PTPRF, PTRH2, PUF60, PUM3, PURB, PWP2, PXDN, PXN, PYCR1, PYCR3, PYM1, QARS1, RAB10, RAB11A, RAB14, RAB18, RAB22A, RAB2A, RAB7A, RAB8A, RABEP1, RACK1, RAD21, RAD23B, RAE1, RALA, RALGPS2, RALY, RAN, RANBP2, RANGAP1, RARS1, RBBP4, RBM14, RBM25, RBM28, RBM3, RBMS1, RCL1, RCN1, RDH11, RDX, RECQL, REEP5, RER1, RFC1, RFC2, RFC3, RFC4, RHOA, RHOG, RIMOC1, RMDN3, RNPEP, RNPS1, RO60, ROMO1, RPA1, RPE, RPF2, RPL10, RPL10A, RPL11, RPL12, RPL14, RPL15, RPL19, RPL21, RPL22, RPL23, RPL26, RPL27, RPL28, RPL29, RPL3, RPL30, RPL34, RPL35, RPL36A, RPL38, RPL5, RPL6, RPL7, RPL7A, RPL7L1, RPL9, RPLP1, RPLP2, RPS10, RPS11, RPS13, RPS19, RPS2, RPS21, RPS23, RPS25, RPS26, RPS27, RPS28, RPS29, RPS3, RPS3A, RPS4X, RPS5, RPS6, RPS6KA1, RPS7, RPS8, RPS9, RPSA, RRBP1, RRP12, RRP15, RRP36, RRP7A, RRP8, RRP9, RSL1D1, RSU1, RTCB, RUVBL1, RUVBL2, S100A10, S100A16, S100A6, SACM1L, SAMM50, SAR1A, SARNP, SARS1, SART1, SART3, SCAF8, SCFD1, SCP2, SCRIB, SCRN1, SDHA, SEC13, SEC23A, SEC24B, SEC24C, SEC24D, SEC61A1, SEC61B, SEC63, SELENBP1, SELENOF, SELENOK, SEPTIN10, SEPTIN11, SEPTIN2, SEPTIN7, SERPINB6, SERPINH1, SF3A3, SF3B3, SFN, SFXN3, SH3GL1, SH3GLB2, SHMT1, SKIC8, SLC16A1, SLC25A1, SLC25A11, SLC25A13, SLC25A24, SLC25A3, SLC25A4, SLC25A5, SLC25A6, SLIRP, SLTM, SMARCA2, SMARCB1, SMARCE1, SMC1A, SMC2, SMC4, SMCHD1, SMNDC1, SMS, SMU1, SND1, SNRPA1, SNRPB, SNRPB2, SNRPC, SNRPD2, SNRPD3, SNRPE, SNRPF, SNRPG, SNU13, SNW1, SNX1, SNX12, SNX3, SNX6, SORD, SPCS3, SPTBN1, SPTLC1, SRCAP, SRI, SRP54, SRP72, SRP9, SRPK2, SRPRA, SRPRB, SRRM1, SRSF10, SRSF11, SRSF2, SRSF5, SRSF6, SRSF9, SSBP1, SSR1, SSRP1, ST13, STAG2, STAT1, STAT3, STAT5B, STMN1, STOM, STT3A, STT3B, SUB1, SUCLA2, SUCLG1, SUMO1, SUMO2, SUN1, SUN2, SUPT16H, SURF4, SWAP70, SYNJ2BP, SYPL1, TAGLN2, TARDBP, TBCA, TBL1XR1, TCEA1, TCOF1, TCP1, TFAM, TFB2M, TFRC, TGM2, THBS1, THOC2, THRAP3, TIAL1, TIMM10, TIMM44, TIMM50, TIMM9, TJP1, TKT, TM9SF1, TM9SF2, TM9SF4, TMCO1, TMED10, TMED9, TMEM11, TMEM14C, TMEM165, TMEM214, TMEM43, TMOD3, TMPO, TMSB4X, TMX1, TNPO1, TNS3, TOMM22, TOMM34, TOMM40, TOP1, TOP2B, TP53BP1, TPD52, TPI1, TPM1, TPP2, TPT1, TRA2A, TRA2B, TRAM1, TRAP1, TRIM28, TRIO, TRIP13, TRMT10C, TSFM, TSLIG3A, TSLIG3B, TSPO, TSR1, TTC1, TTC38, TTC9C, TUBA1B, TUBA3D, TUBA4A, TUBB2A, TUBG2, TUFM, TWF2, TXLNA, TXN, TXNDC17, TYMP, TYMS, U2AF1, U2AF2, UBA2, UBA6, UBAP2, UBAP2L, UBE2D3, UBE2I, UBE2K, UBE2L3, UBE2N, UBE4B, UBFD1, UBL4A, UBQLN2, UBR4, UBXN1, UBXN4, UCHL5, UCK2, UFC1, UFM1, UGDH, UGGT1, UGP2, UGT8, UMPS, UNC13D, UPF1, UQCR10, UQCRB, UQCRH, USP15, USP5, USP7, UTP14A, UTP20, UTP4, VAPA, VAPB, VASP, VBP1, VCL, VCP, VCPIP1, VDAC1, VDAC3, VIM, VKORC1, VPS29, VPS4B, VRK1, VTA1, WAPL, WDR18, WDR3, WDR36, WDR43, WDR5, WDR70, WDR75, WNK1, WRAP53, XPO1, XRCC5, YARS1, YIF1A, YIPF5, YLPM1, YTHDF2, YWHAG, YWHAH, ZC3H15, ZC3HAV1, ZC3HAV1L, ZFR, ZMPSTE24, ZNF207, ZNRD2
Column: MSB-12-855-s002.xlsx-DataInputOutput-Gene
Caption: were clustered as described in Materials and Methods; the cluster definitions are provided in **Dataset EV1**  Dataset EV1  Click here for additional data file

Genes (1227): AAAS, AARS1, AASDHPPT, AATF, ABCA1, ABCD1, ABCD3, ABRACL, ACACA, ACAD9, ACADM, ACAT1, ACOT9, ACOX1, ACSL4, ACTB, ACTG1, ACTL6A, ACTR1A, ACTR2, ACTR3, ADNP, AGPS, AHCTF1, AHNAK, AHSA1, AIP, AK2, AK4, AKAP12, AKR1C1, AKR1C2, AKR1D1, AKR7A2, ALDH18A1, ALDH2, ALDH3A2, ALDH7A1, ALDH9A1, ALDOC, ANAPC7, ANP32B, ANP32E, ANXA1, ANXA4, AP1M1, AP2A1, AP2B1, AP3D1, APMAP, APOOL, AQR, ARCN1, ARF4, ARHGAP1, ARHGDIA, ARL8B, ARMC6, ARPC1A, ARPC2, ARPC5L, ASPH, ATP1A1, ATP2A2, ATP2B1, ATP2B4, ATP5F1B, ATP5F1C, ATP5F1D, ATP5ME, ATP5MG, ATP5MK, ATP5PB, ATP5PD, ATP5PO, ATP6V1A, ATP6V1B2, ATP6V1E1, ATP6V1G1, ATR, ATXN10, B4GALT1, BAG2, BAG3, BANF1, BASP1, BAZ1A, BCAS2, BCCIP, BCKDHA, BCKDHB, BCLAF1, BKGD, BLMH, BLVRA, BLVRB, BMS1, BOD1L1, BOLA2, BPTF, BRIX1, BROX, BSG, BST2, BTF3, BTF3L4, BUB3, BUD31, BYSL, BZW1, BZW2, C12orf57, C8orf33, CACYBP, CAD, CALR, CAPG, CAPNS1, CAPRIN1, CAPZA1, CAPZA2, CARD6, CAVIN1, CAVIN3, CBR1, CBR3, CBS, CBX3, CBX5, CCAR1, CCAR2, CCDC124, CCDC47, CCDC51, CCT4, CD9, CD99, CDA, CDC27, CDC37, CDH2, CDV3, CENPV, CEP164, CERS2, CHD4, CHERP, CHMP5, CIAO2B, CIAPIN1, CISD1, CISD2, CKAP4, CKAP5, CKS1B, CLCC1, CLIC4, CLINT1, CLK3, CLNS1A, CLTB, CLTC, CMAS, CMPK1, CNDP2, CNOT12, CNOT9, CNP, CNPY2, COL12A1, COL3A1, COL5A1, COLGALT1, COMMD9, COPB2, COPE, COPG1, COPS2, COPS4, COPS7B, COPS8, CORO1B, COTL1, COX20, COX5B, COX7A2L, CPSF7, CPT2, CRIP1, CRK, CRKL, CRYZ, CS, CSNK1A1, CSNK2A2, CSRP1, CSRP2, CSTF2, CTBP2, CTNNA1, CTNNB1, CTPS1, CTSA, CTSC, CTSD, CTSZ, CUL4A, CYB5B, CYB5R1, CYC1, CYCS, CYRIB, CZIB, DAB2, DAP, DAP3, DARS2, DAZAP1, DBN1, DBNL, DCAF8, DCTN1, DCTN2, DDAH1, DDX1, DDX18, DDX20, DDX27, DDX42, DDX46, DDX52, DDX54, DDX56, DECR1, DEK, DHCR7, DHFR, DHODH, DHX30, DIDO1, DIS3, DLAT, DNAJA1, DNAJA2, DNAJB1, DNAJC11, DNAJC3, DNAJC9, DNMT1, DNPH1, DNTTIP2, DPM3, DPY30, DPYSL3, DRG1, DSC1, DSG2, DTYMK, DYNC1H1, DYNC1I2, DYNC1LI2, DYNLL1, DYNLRB1, EBNA1BP2, EBP, ECH1, ECHS1, EDF1, EEF1A1, EEF1B2, EEF1E1, EGFR, EIF1, EIF1AX, EIF2A, EIF2B2, EIF2B3, EIF2B4, EIF3A, EIF3D, EIF3E, EIF3I, EIF3J, EIF4A3, EIF4B, EIF4E, EIF4G2, EIF4H, EIF5, EIF6, ELAC2, ELOB, ELOVL1, EMD, ENAH, ENO1, EPB41L1, EPPK1, EPRS1, ERAL1, ERGIC1, ERH, ERLIN2, ERP44, ESYT1, ETFA, ETFB, EXOSC6, EXOSC9, FABP5, FADS1, FANCI, FAR1, FARP1, FARSA, FARSB, FASTKD4, FAU, FBL, FDFT1, FECH, FEN1, FH, FHL2, FIS1, FKBP10, FKBP1A, FKBP2, FKBP3, FKBP4, FKBP8, FKBP9, FLNA, FLNC, FLOT2, FOXK1, FSCN1, FTH1, FTL, FTO, FTSJ3, FXR1, G3BP1, G3BP2, G6PD, GALK1, GALNT2, GANAB, GAPVD1, GAR1, GART, GATAD2B, GBF1, GBP1, GCN1, GDI1, GEMIN4, GET3, GFM1, GLB1, GLIPR2, GLO1, GLS, GLUL, GMPPB, GNA11, GNAI1, GNAI2, GNAI3, GNAS, GNB2, GNG12, GNL1, GNL3, GNPDA1, GOLGA2, GOLGA3, GOLT1B, GORASP2, GOT2, GPD1L, GPI, GPS1, GPX8, GRB2, GRHPR, GRN, GRPEL1, GRWD1, GSS, GSTM3, GSTP1, GTF2I, GTF3C4, GTPBP4, H1-1, H1-2, H1-3, H1-4, H1-5, H2AC18, H2AX, H2AZ1, H2BC11, H2BC18, H3-3A, H3C1, H4C1, HACD3, HADH, HADHA, HADHB, HARS1, HAT1, HBA1, HCCS, HCFC1, HDAC1, HDAC2, HDGF, HDLBP, HEATR1, HEBP1, HEXB, HIBADH, HIGD1A, HIGD2A, HINT2, HLA-B, HM13, HMGB2, HMGB3, HMGN1, HMGN2, HMOX1, HNRNPA0, HNRNPA3, HNRNPAB, HNRNPH1, HNRNPH3, HNRNPK, HNRNPM, HNRNPU, HNRNPUL1, HP1BP3, HPDL, HPRT1, HSD17B10, HSDL2, HSP90AA1, HSP90B1, HSPA5, HSPA8, HSPB1, HSPBP1, HSPE1, HSPH1, HTATIP2, HUWE1, IARS1, IARS2, IDE, IDH1, IGF2BP3, IGF2R, IGFBP7, IL18, ILF2, ILF3, IMMT, IMP3, INPPL1, IPO11, IPO7, IQGAP1, IQGAP2, IRF2BP2, ISG15, ITGAV, ITGB1, ITPR1, JPT1, JUP, KANK2, KARS1, KATNAL2, KCNH1, KCTD12, KDM1A, KGD4, KHSRP, KIF23, KIF5B, KPNA2, KPNA6, KPNB1, KRAS, KRT1, KRT10, KRT16, KRT17, KRT18, KRT2, KRT8, KRT9, KYNU, L1CAM, LAMP1, LAMTOR1, LANCL1, LAP3, LARP1, LARS1, LAS1L, LASP1, LBR, LETM1, LGALS1, LGALS3, LIG3, LMNA, LMNB1, LMO7, LPL, LRPAP1, LRRC59, LTA4H, LUC7L2, LUC7L3, LUZP1, LYPLA1, MACF1, MAGT1, MAK16, MANF, MAP2K1, MAP4, MARCKS, MARCKSL1, MAT2A, MAT2B, MATR3, MBOAT7, MCM4, MCM6, MCM7, MCTS1, MCU, MDC1, MDH1, MDH2, MDN1, METAP2, MGST3, MIF, MISP, MMGT1, MOGS, MPDU1, MPHOSPH10, MRM3, MRPL1, MRPL10, MRPL13, MRPL14, MRPL15, MRPL19, MRPL2, MRPL20, MRPL21, MRPL22, MRPL23, MRPL27, MRPL3, MRPL37, MRPL38, MRPL39, MRPL4, MRPL40, MRPL43, MRPL44, MRPL46, MRPL49, MRPL58, MRPS27, MRPS30, MRPS34, MRPS9, MRRF, MRTO4, MSH2, MT-CO2, MT2A, MTA2, MTDH, MTHFD1, MTHFD1L, MTPAP, MTREX, MTRR, MYBBP1A, MYDGF, MYG1, MYH10, MYL3, MYL6, MYO1B, MYO1C, MYOF, NAA38, NAA50, NACA, NAMPT, NAP1L1, NAP1L4, NAPA, NAT10, NAXE, NCAPD2, NCAPG, NCBP1, NCLN, NDNF, NDUFA10, NDUFA5, NDUFA9, NDUFAB1, NDUFAF2, NDUFB5, NDUFB6, NDUFB9, NDUFS2, NDUFS8, NEDD8, NES, NEXN, NGDN, NHERF1, NHP2, NIBAN2, NIFK, NIPSNAP1, NIPSNAP2, NME1, NMT1, NNMT, NNT, NOC2L, NOC3L, NOC4L, NOL6, NOL9, NOLC1, NOP56, NOP58, NPEPPS, NPLOC4, NPM1, NPM3, NQO1, NQO2, NSA2, NSF, NT5DC1, NUBP2, NUCB1, NUCB2, NUDC, NUDCD2, NUDT5, NUFIP2, NUP107, NUP133, NUP210, NUP214, NUP35, NUP50, NUP85, NUP98, OGDH, OGT, OLA1, OTUB1, P4HB, PABPC4, PACSIN3, PAFAH1B3, PAIP1, PAK2, PALLD, PAPSS1, PARP1, PAWR, PBRM1, PCBP1, PCNA, PCNP, PDCD10, PDCD11, PDCD4, PDCD6, PDE3A, PDE4D, PDHA1, PDHB, PDIA3, PDIA4, PDIA6, PDLIM1, PDLIM5, PDS5A, PDS5B, PDXDC1, PELO, PELP1, PEPD, PES1, PEX14, PFAS, PFDN1, PFDN6, PFKP, PFN2, PGK1, PGLS, PGRMC1, PGRMC2, PHB1, PHF5A, PHF6, PHGDH, PHPT1, PIGS, PIN1, PIN4, PIR, PITPNA, PITPNB, PLAA, PLCB3, PLCG1, PLOD1, PLOD2, PLOD3, PMM2, PMPCA, PMVK, PODXL, POFUT1, POLA2, POLD2, POLDIP3, POLE3, POLR1D, POLR2B, POLR2H, PON2, POP1, PPA2, PPAN-P2RY11, PPAT, PPIA, PPIB, PPID, PPIF, PPIG, PPIL1, PPM1G, PPP1CA, PPP1CB, PPP1CC, PPP1R14B, PPP1R18, PPP5C, PPP6C, PPT1, PQBP1, PRDX2, PRDX4, PRDX5, PRKAR1A, PRKAR2A, PRKCI, PRKDC, PRMT3, PRMT5, PROX1, PRP4K, PRPF19, PRPF3, PRPF31, PRPF40A, PRPF6, PRPS2, PSIP1, PSMA1, PSMA2, PSMA4, PSMA7, PSMB1, PSMB2, PSMB6, PSMC1, PSMC2, PSMC3, PSMC4, PSMC5, PSMC6, PSMD1, PSMD10, PSMD11, PSMD2, PSMD4, PSMD6, PSMD8, PSMD9, PSME1, PSME2, PSME3, PTCD3, PTDSS1, PTGES2, PTGR1, PTMA, PTPMT1, PTPN11, PTPRF, PTRH2, PUF60, PUM3, PURB, PWP2, PXDN, PXN, PYCR1, PYCR3, PYM1, RAB10, RAB11B, RAB14, RAB18, RAB2A, RAB31, RAB7A, RAB8A, RABEP1, RACK1, RAD21, RAD23B, RAE1, RALA, RALGPS2, RALY, RAN, RANBP2, RANGAP1, RARS1, RBBP4, RBM14, RBM25, RBM28, RBM3, RBM8A, RBMS1, RCL1, RCN1, RDH11, RDX, RECQL, REEP5, RER1, RFC1, RFC2, RFC3, RFC4, RHOA, RHOG, RIMOC1, RMDN3, RNPEP, RNPS1, RO60, ROMO1, RPA1, RPE, RPF2, RPL10, RPL10A, RPL11, RPL12, RPL14, RPL15, RPL19, RPL21, RPL22, RPL23, RPL26, RPL27, RPL28, RPL29, RPL3, RPL30, RPL34, RPL35, RPL36A, RPL38, RPL5, RPL6, RPL7, RPL7A, RPL7L1, RPL9, RPLP1, RPLP2, RPS10, RPS11, RPS13, RPS19, RPS2, RPS21, RPS23, RPS25, RPS26, RPS27, RPS28, RPS29, RPS3, RPS3A, RPS4X, RPS5, RPS6, RPS6KA1, RPS7, RPS8, RPS9, RPSA, RRBP1, RRP12, RRP15, RRP36, RRP7A, RRP8, RRP9, RSL1D1, RSU1, RTCB, RTL5, RUVBL1, RUVBL2, S100A10, S100A16, S100A6, SACM1L, SAMM50, SAR1A, SARNP, SART1, SART3, SCAF8, SCFD1, SCP2, SCRIB, SCRN1, SDHA, SEC13, SEC23A, SEC24B, SEC24C, SEC24D, SEC61A1, SEC61B, SEC63, SELENBP1, SELENOK, SEPTIN10, SEPTIN11, SEPTIN7, SERPINB6, SERPINH1, SF3A3, SF3B3, SFN, SFXN3, SH3GL1, SH3GLB2, SHMT1, SKIC8, SLC16A1, SLC25A1, SLC25A11, SLC25A13, SLC25A24, SLC25A3, SLC25A4, SLC25A5, SLC25A6, SLIRP, SLTM, SMARCA2, SMARCB1, SMARCE1, SMC1A, SMC2, SMC4, SMCHD1, SMNDC1, SMS, SMU1, SND1, SNRPA1, SNRPB, SNRPB2, SNRPC, SNRPD2, SNRPD3, SNRPE, SNRPF, SNRPG, SNU13, SNW1, SNX1, SNX12, SNX3, SNX6, SOD2, SORD, SPCS3, SPTBN1, SPTLC1, SRCAP, SRI, SRP54, SRP72, SRP9, SRPK2, SRPRA, SRPRB, SRRM1, SRSF10, SRSF11, SRSF2, SRSF5, SRSF6, SRSF9, SSBP1, SSR1, SSRP1, ST13, STAG2, STAT1, STAT3, STAT5B, STMN1, STOM, STT3A, STT3B, SUB1, SUCLA2, SUCLG1, SUMO1, SUMO2, SUN1, SUN2, SUPT16H, SURF4, SWAP70, SYNJ2BP, SYPL1, TAF15, TAGLN2, TARDBP, TBCA, TBL1XR1, TCEA1, TCOF1, TCP1, TFAM, TFB2M, TFRC, TGM2, THBS1, THOC2, THRAP3, TIAL1, TIMM10, TIMM44, TIMM50, TIMM9, TJP1, TKT, TM9SF1, TM9SF2, TM9SF4, TMCO1, TMED10, TMED9, TMEM11, TMEM14C, TMEM165, TMEM214, TMEM43, TMOD3, TMPO, TMSB4X, TMX1, TNPO1, TNS3, TOMM22, TOMM34, TOMM40, TOP1, TOP2B, TP53BP1, TPD52, TPI1, TPM1, TPP2, TPT1, TRA2A, TRA2B, TRAM1, TRAP1, TRIM16, TRIM28, TRIO, TRIP13, TRMT10C, TSFM, TSLIG3A, TSLIG3B, TSPO, TSR1, TTC1, TTC38, TTC9C, TUBA1A, TUBA1B, TUBA4A, TUBB, TUBB2A, TUBG1, TUFM, TWF2, TXLNA, TXN, TXNDC17, TYMP, TYMS, U2AF1, U2AF2, UBA2, UBA6, UBAP2, UBAP2L, UBE2D3, UBE2I, UBE2K, UBE2L3, UBE2N, UBE4B, UBFD1, UBL4A, UBQLN2, UBR4, UBXN1, UBXN4, UCHL5, UCK2, UFC1, UFM1, UGDH, UGGT1, UGP2, UGT8, UMPS, UNC13D, UPF1, UQCR10, UQCRB, UQCRH, USP15, USP5, USP7, UTP14A, UTP20, UTP4, VAPA, VAPB, VASP, VBP1, VCL, VCP, VCPIP1, VDAC1, VDAC3, VIM, VKORC1, VPS29, VPS4B, VRK1, VTA1, WAPL, WDR18, WDR3, WDR36, WDR43, WDR5, WDR70, WDR75, WNK1, WRAP53, XPO1, XRCC5, YARS1, YIF1A, YIPF5, YLPM1, YTHDF2, YWHAG, YWHAH, ZC3H15, ZC3HAV1, ZC3HAV1L, ZFR, ZMPSTE24, ZNF207, ZNRD2
Column: MSB-12-855-s002.xlsx-DataInputOutput-GeneSymbol
Caption: were clustered as described in Materials and Methods; the cluster definitions are provided in **Dataset EV1**  Dataset EV1  Click here for additional data file

Genes (50): AKAP12, AKR1C1, AKR1C2, AQR, ATP2B1, BCCIP, BLVRB, CARD6, CHERP, CNDP2, CTSC, DPY30, DYNC1LI2, EDF1, EIF4E, GARS1, GDI1, HACD3, IGF2R, JUP, LPL, MANF, MGST3, MRPL49, MRPL58, MRPS30, NOC2L, NQO2, NUCB1, OGT, PALLD, PMVK, POLR1D, PRPF3, PSMD10, PXDN, PYCR1, RFC3, RIMOC1, RRBP1, SMNDC1, SNX1, SRPRA, TJP1, TMCO1, TUBB2A, TYMP, UBE2I, UFM1, ZC3HAV1
Column: MSB-12-855-s002.xlsx-Discordance-Discordance
Caption: were clustered as described in Materials and Methods; the cluster definitions are provided in **Dataset EV1**  Dataset EV1  Click here for additional data file

Genes (58): AP3D1, BAZ1A, BCKDHA, C12orf57, CBS, CENPV, CERS2, CHCHD2, CSNK2A2, DCTN2, DECR1, DRG1, EIF1, EPB41L1, FECH, GBP1, GMPPB, GNPDA1, H2AC1, H2AZ2, HMOX1, HSPA5, IGFBP7, INPPL1, JUP, KCNH1, KIF23, L1CAM, LIG3, MANF, MYDGF, NAMPT, NQO2, NUCB1, NUCB2, PIR, PLCG1, POLR2B, PPAN, PTDSS1, PXDN, RRBP1, SKIC8, SRP54, SRPRA, TBL1XR1, TFB2M, THBS1, TJP1, TM9SF2, TUBB2A, TXLNA, UBFD1, UBL4A, UBR4, UFM1, VAPA, ZC3HAV1L
Column: MSB-12-855-s002.xlsx-Discordance-Unnamed_1
Caption: were clustered as described in Materials and Methods; the cluster definitions are provided in **Dataset EV1**  Dataset EV1  Click here for additional data file

Genes (10): JUP, MANF, NQO2, NUCB1, PXDN, RRBP1, SRPRA, TJP1, TUBB2A, UFM1
Column: MSB-12-855-s002.xlsx-Discordance-Unnamed_2
Caption: were clustered as described in Materials and Methods; the cluster definitions are provided in **Dataset EV1**  Dataset EV1  Click here for additional data file

Genes (98): AKAP12, AKR1C1, AKR1C2, AP3D1, AQR, ATP2B1, BAZ1A, BCCIP, BCKDHA, BLVRB, C12orf57, CARD6, CBS, CENPV, CERS2, CHCHD2, CHERP, CNDP2, CSNK2A2, CTSC, DCTN2, DECR1, DPY30, DRG1, DYNC1LI2, EDF1, EIF1, EIF4E, EPB41L1, FECH, GARS1, GBP1, GDI1, GMPPB, GNPDA1, H2AC1, H2AZ2, HACD3, HMOX1, HSPA5, IGF2R, IGFBP7, INPPL1, JUP, KCNH1, KIF23, L1CAM, LIG3, LPL, MANF, MGST3, MRPL49, MRPL58, MRPS30, MYDGF, NAMPT, NOC2L, NQO2, NUCB1, NUCB2, OGT, PALLD, PIR, PLCG1, PMVK, POLR1D, POLR2B, PPAN, PRPF3, PSMD10, PTDSS1, PXDN, PYCR1, RFC3, RIMOC1, RRBP1, SKIC8, SMNDC1, SNX1, SRP54, SRPRA, TBL1XR1, TFB2M, THBS1, TJP1, TM9SF2, TMCO1, TUBB2A, TXLNA, TYMP, UBE2I, UBFD1, UBL4A, UBR4, UFM1, VAPA, ZC3HAV1, ZC3HAV1L
Column: MSB-12-855-s002.xlsx-Discordance-Unnamed_3
Caption: were clustered as described in Materials and Methods; the cluster definitions are provided in **Dataset EV1**  Dataset EV1  Click here for additional data file

Paper: PMC4731011
